Paper: PMC12714231
Gene lists read by software from the paper's tables and supplementary files (Rummagene). Names were converted to human gene symbols, whatever the organism studied; row order is not kept.

Column: pbio.3003522.s004.xlsx-wide-human
Genes (13): CDHR5, DEAF1, DRD4, EPS8L2, HRAS, IRF7, LRRC56, PHRF1, PNPLA2, PTDSS2, RASSF7, RIC8A, SCT
